Paper: PMC7381335
Source: Rummagene, which extracts columns of genes from supplementary tables. Genes are given as human symbols even where the study used another organism, and not in the table's order.

Column: Data_Sheet_1.CSV--REPORTED_GENE_S
Caption: 5mC standard (Zymo Research D5012; Irvine, CA, United States) to create a standard ladder (**Supplementary Figure 1**)  Click here for additional data file
Genes (105): TCIM, HTR2A, BAG3, SYT11, DDRGK1, SLC2A13, USP25, LSM7, KLHDC1, TOX3, PBX1, APOE, LRRK2, OCA2, ZNF98, COL18A1, MMRN1, CHL1, FGF20, MICU3, TMEM229B, FAM171A1, GCH1, INPP5F, LHFPL2, RIT2, STBD1, PABPN1L, OGFOD2, SYT4, MAPT, ITGA8, COL13A1, PLPPR1, PLEKHN1, ZNF277, PRDM15, AAK1, MDGA2, CNKSR3, SIPA1L2, TPM1, TRPS1, LDLRAD4, BMP4, FER, ACMSD, ELOVL7, ZP3, FAM47E, KCNIP4, PPFIBP1, CTSB, SCN3A, SLC41A1, CTC1, SATB1, CA8, COL5A2, NSF, PRSS53, CCDC82, BST1, PDE10A, GALC, UNC13B, HLA-DRB5, DGKQ, VPS13C, CEL, SP1, WNT3, ATF6, DLG2, MCCC1, STK39, GAK, GBA1, COQ7, DSG3, FRRS1L, SNCA, WWOX, ISM1, ITPKB, SCARB2, SH3GL2, CLRN3, IL1R2, MX2, NDUFAF2, GPNMB, TMC3, CCDC62, SEMA5A, STAP1, DAAM1, TAS1R2, HLA-DRA, HLA-DQB1, SPPL2B, LMNB1, ODAPH, ZNF184, ZFAT

Column: Data_Sheet_1.CSV--SNP_GENE_IDS
Caption: 5mC standard (Zymo Research D5012; Irvine, CA, United States) to create a standard ladder (**Supplementary Figure 1**)  Click here for additional data file
Genes (72): SREBF1, GBF1, MAP4K4, AGAP1, SEMA5A, CCDC82, BST1, CCDC62, PRDM15, INPP5F, SLC50A1, TMEM175, SYT17, LRRK2, CA8, TCEANC2, CTSB, DSG3, NUCKS1, SPTSSB, IP6K2, ZP3, CLRN3, CNTN1, SIPA1L2, NDUFAF2, KLHDC1, ZNF165, GPR65, CTC1, TPM1, KCNIP4, ATF6, ANO5, GBA1, TMEM229B, SH3GL2, DLG2, ITGA2B, BRINP1, GAK, MCCC1, GCH1, BIN3, SP1, BCKDK, SLC41A1, TRPS1, DGKQ, TMPRSS9, CAB39L, ITIH1, STAP1, RIT2, ITGA8, CNKSR3, MX2, COL5A2, COL13A1, SNCA, APOE, ITPKB, GPNMB, LHFPL2, UNC13B, AAK1, ODAPH, SCN2A, LTK, SLC2A13, TBC1D5, PAM

Column: fgene-11-00627.nxml--HGNC
Caption: from the PD gene meta-analysis (UBOX5, PARK2, CHCHD2) for further examination of epigenetic patterns (**Table 1**)  Selected non-coding genetic variantsFERPark2ITGA8BMP4GPRIN3CNKSR3UBOX5CHCHD2
Genes (7): BMP4, ITGA8, GPRIN3, CNKSR3, UBOX5, FER, CHCHD2
